Paper: PMC10967476
Source: Rummagene, which extracts columns of genes from supplementary tables. Genes are given as human symbols even where the study used another organism, and not in the table's order.

Column: animals-14-00970.nxml-Table_2-Gene_2
Genes (6): IL10, TJP1, TLR4, TLR2, GAPDH, SLC5A1
